Paper: PMC12857936
Source: Rummagene, which extracts columns of genes from supplementary tables. Genes are given as human symbols even where the study used another organism, and not in the table's order.

Column: pone.0341813.s008.csv--Unnamed_5
Genes (155): ABCA5, ABHD3, ACOD1, ADAMTS13, AHNAK2, ALG12, AP2A2, APBA3, ARVCF, ASPG, BCAP31, BCAT2, BGN, BRF1, CACFD1, CCDC174, CDC42EP5, CDK2AP2, CEP170B, CHID1, CHKA, CHKB, CITED2, CLBA1, CLCF1, CNDP2, CNOT3, COA8, COL6A3, CORO1B, CRADD, CRELD2, CSRP1, CTNNB1, CYB5A, CYTH2, DAPK3, DGCR2, DGCR8, DHX34, DTX1, DUSP8, EGFL7, ELF3, EPM2AIP1, ESS2, FAM3A, FCAR, FLNA, FOXP1, GATA6, GDI1, GRK2, GSTP1, HDAC10, HDGFL2, HIRA, HSD11B1L, HSD17B14, IDH3G, IFNAR2, IGHMBP2, IL10RB, ILKAP, KDM2A, KLHL22, KMT5B, LAGE3, LENG1, LENG8, LMF2, LMOD1, LPCAT1, LSP1, LZTR1, MAP2K2, MAP2K6, MAPK11, MAPK12, MATK, MBOAT7, MED22, MLH1, MRPL23, MRPS25, MTPN, MYMK, NAP1L4, NAPA, NCAPH2, NDUFS6, OSCAR, PACS2, PC, PITPNM1, PLCD1, PLD4, PLEKHA6, PPIL2, PPM1F, PPP1R15B, PPP6R3, PRPF31, PTPRCAP, RAD9A, RAF1, RBM19, RENBP, REXO4, RXRA, SAFB, SAFB2, SBF1, SCARF2, SCO2, SDF2L1, SDHA, SDSL, SELENOO, SERPIND1, SHANK3, SHISA4, SLC12A7, SLC2A6, SLC8B1, SNRK, SNRPN, STMP1, TANGO2, TBC1D10C, TBX3, TERT, TFPT, TIMM21, TOP3B, TPCN1, TPCN2, TRAFD1, TRMT2A, TRMT61A, TSC22D4, TSPAN32, TSSC4, TUBGCP6, UBE2N, UFD1, UNC93B1, VSTM1, WDR20, XRCC3, YDJC, YPEL1, ZBTB7A, ZC3H11A, ZDHHC8
